Gene lists read by software from the paper's tables and supplementary files (Rummagene). Names were converted to human gene symbols, whatever the organism studied; row order is not kept.

Genes (16): ANXA2, ASNS, ERVMER34-1, FABP1, FABP5, FGL1, HAO2, HYI, ILK, ISYNA1, MT-CO2, ORM1, OSGEP, PEX5, SECISBP2, XPNPEP1
Column: biomedicines-10-00290.nxml--Protein_Code
Caption: Next, we studied the protein with significant differences between Wild Type and Mutant groups. **Table 1**  List of proteins that presented an abundance with two-fold up-regulated (>2 fold-change) or down-regulated (<0.5 fold-change) and a significant adjusted p-value (according to parametric Student’s t-test) comparing Wild Type and Mutant polycystic livers. Table shows the list corresponding to the results with inactivation of the Pkd1 gene at postnatal day 14 and 12. First, second and third columns represented the protein accession, protein code and gene name respectively. Fifth and sixth column represent the fold-change and p-value of quantitative SWATH analysisA1AT5ANXA2FABPLOSGEPFABP5K2C79SAMPFGL1A1AG1INO1KCRSILKKCRMASNSS10A9FIBBCP3ADHEMOAT2A1DCUPFIBAFIBGCO4BPEX5COX2CEL2ASBP2HAOX2CHCH2CAH3HYI

Paper: PMC8869147
